Paper: PMC9561761
Gene lists read by software from the paper's tables and supplementary files (Rummagene). Names were converted to human gene symbols, whatever the organism studied; row order is not kept.

Column: DataSheet_2.docx-6-Locus
Caption: RNA-seq datasets from CGGA, and one RNA-seq dataset from The Cancer Genome Atlas (TCGA, **Table S1**)  Click here for additional data file
Genes (39): TRIB3, PFKFB4, PDGFB, CSF1R, GAPDH, NUDT11, BUB1B, BIRC5, ACSF2, SLC44A1, SLC27A3, QPRT, PTPRE, PIM1, DGKB, ABCA1, GPD1L, PLA2G4C, HSPA2, MMP9, FSTL3, HK3, JAK3, RHBDL3, MTHFD2, PDPR, PLOD2, WFDC2, GALNT10, PDGFC, MAOA, PTPRN2, BDH2, LIPG, HSD17B6, PRODH, TMTC4, AMT, HMOX1

Column: DataSheet_3.xls-scRNA_immune_cell_high_low_risk-Unnamed_0; DataSheet_3.xls-scRNA_immune_cell_high_low_risk-Unnamed_6; DataSheet_3.xls-scRNA_immune_cell_high_low_risk-Unnamed_12
Caption: Click here for additional data file
Genes (38): ABCA1, WFDC2, MAOA, AMT, SLC44A1, SLC27A3, DGKB, NUDT11, HK3, PTPRE, PLA2G4C, BIRC5, PRODH, CSF1R, FSTL3, BDH2, MMP9, MTHFD2, TMTC4, PTPRN2, PIM1, JAK3, QPRT, PDGFB, HSD17B6, BUB1B, PLOD2, PFKFB4, HSPA2, ACSF2, HMOX1, GPD1L, PDGFC, GALNT10, PDPR, TRIB3, LIPG, RHBDL3

Column: DataSheet_3.xls-GBM_cell_risk_score-Unnamed_1
Caption: Click here for additional data file
Genes (36): SLC27A3, RHBDL3, AMT, JAK3, PDGFC, TRIB3, QPRT, MAOA, SLC44A1, ABCA1, ACSF2, DGKB, MMP9, HMOX1, BIRC5, MTHFD2, FSTL3, PRODH, HSPA2, GALNT10, CSF1R, GPD1L, PTPRE, BDH2, BUB1B, HK3, WFDC2, PFKFB4, NUDT11, PLOD2, TMTC4, PIM1, PDPR, LIPG, PTPRN2, PLA2G4C
